Paper: PMC11452614
Gene lists read by software from the paper's tables and supplementary files (Rummagene). Names were converted to human gene symbols, whatever the organism studied; row order is not kept.

Column: 41467_2024_52915_MOESM6_ESM.xlsx-SuppTable3_ValidatedFusions-Unnamed_2
Genes (19): ARID1A, ARID4B, CABIN1, COLQ, CREBBP, DICER1, EEA1, FGFR3, KRAS, MDM2, NCOA3, PHF11, PIK3R1, PXK, RHOT1, SETD2, SMAD3, ST3GAL1, TAF3

Column: 41467_2024_52915_MOESM6_ESM.xlsx-SuppTable3_ValidatedFusions-Unnamed_3
Genes (20): ABCC9, ADAMTS6, CLMN, CPSF6, DEK, GATA3, MECOM, MOCS2, MSI2, PAICS, POLR2D, PPARG, PTPN2, RAD50, SCAP, SMARCB1, TACC3, TEC, TRAP1, ZDHHC18

Column: 41467_2024_52915_MOESM7_ESM.xlsx-SuppTable4_PathwayList-Unnamed_0
Genes (45): ARID1A, ARID2, ATM, BCL2L1, BRCA2, CCND1, CCNE1, CDKN1A, CDKN2A, CDKN2B, CREBBP, DDR2, EP300, EPHA5, ERBB2, ERBB3, ERCC2, FAT1, FAT4, FBXW7, FGFR1, FGFR3, HRAS, IL6ST, KDM6A, KMT2A, KMT2C, KMT2D, KRAS, MCL1, MDM2, MYCL, NFE2L2, PIK3C2B, PIK3CA, PIK3R1, PREX2, RAD50, RB1, RBM10, SLC1A2, STAG2, TGFBR2, TP53, TSC1

Column: 41467_2024_52915_MOESM8_ESM.xlsx-SuppTable5_GermlineVariants-Unnamed_0
Genes (5): ATM, FANCC, FANCI, RAD51D, TP53

Column: 41467_2024_52915_MOESM9_ESM.xlsx-SuppTable6_mMIBC-Somatic_alt-Unnamed_0
Genes (615): ABI1, ACSL3, ACSL6, ACTB, ACVR2A, ADGRA2, AFF1, AFF3, AFF4, AGO1, AGO2, AKT2, ALB, ALOX12B, AMER1, ANKRD11, APC, APH1A, APLNR, APOBEC3B, ARHGAP26, ARHGAP35, ARHGEF12, ARID1A, ARID1B, ARID2, ARID4B, ARID5A, ARID5B, ARNT, ASPSCR1, ASXL1, ATG5, ATIC, ATM, ATP1A1, ATP2B3, ATP6AP1, ATP6V1B2, ATRX, ATXN2, B2M, BABAM1, BAP1, BCL2L1, BCL2L11, BCL7A, BCL9, BCL9L, BCOR, BCORL1, BIRC3, BLM, BMPR1A, BRCA1, BRCA2, BRD3, BRSK1, BUB1B, CACNA1D, CAD, CALR, CAMTA1, CANT1, CARM1, CBL, CBLB, CBLC, CCDC6, CCND1, CCNE1, CCNQ, CCT6B, CD22, CD274, CD276, CD36, CD74, CD79B, CDC50A, CDH1, CDH11, CDK4, CDK6, CDKN1A, CDKN1B, CDKN2A, CDKN2B, CDX2, CHCHD7, CHD2, CHD4, CHEK1, CHEK2, CHIC2, CHN1, CILK1, CLIP1, CLP1, CLTC, CLTCL1, CNTRL, COL1A1, COL2A1, CPS1, CREB1, CREB3L1, CREB3L2, CREBBP, CRKL, CRTC1, CRTC3, CSDE1, CSF1, CSF1R, CTCF, CTNNA1, CTNNB1, CUL3, CUL4A, CYP17A1, CYSLTR2, DCTN1, DCUN1D1, DDB2, DDIT3, DDR1, DDR2, DDX10, DDX3X, DDX5, DDX6, DEK, DIS3, DNAJB1, DNM2, DNMT1, DROSHA, DUSP4, DUSP9, E2F3, EBF1, EGFR, EGR1, EIF1AX, EIF3E, EIF4A2, ELF4, ELL, ELN, ELP2, EML4, EP300, EPAS1, EPCAM, EPHA3, EPHA5, EPHB1, EPHB4, EPOR, EPS15, ERBB2, ERBB3, ERC1, ERCC2, ERCC5, ERG, ERRFI1, ESCO2, ETNK1, ETS1, EXOSC6, EXT1, EXT2, EZR, FAF1, FANCA, FANCD2, FANCE, FANCF, FANCG, FANCL, FAS, FAT1, FAT4, FBXO31, FBXW7, FCGR2B, FCRL4, FES, FGF10, FGF12, FGF14, FGF19, FGF23, FGF3, FGF4, FGFR1, FGFR2, FGFR3, FHIT, FIP1L1, FLCN, FNBP1, FOXF1, FOXO1, FOXO3, FOXO4, FRS2, FSTL3, GAB1, GAB2, GABRA6, GAS7, GATA1, GATA3, GATA4, GID4, GLI1, GNA13, GOLGA5, GPC3, GPHN, GRM3, GTSE1, H1-2, H1-4, H2AC11, H2AC16, H2AC17, H2AC6, H2BC11, H2BC12, H2BC17, H2BC5, H3-3A, H3-5, H3C1, H3C10, H3C11, H3C12, H3C13, H3C14, H3C15, H3C2, H3C3, H3C4, H3C6, H3C7, H3C8, H4C9, HIP1, HIRA, HMGA2, HNRNPA2B1, HOOK3, HOXA11, HOXA13, HOXA9, HOXC11, HOXD11, HRAS, HSD3B1, IDH1, IFNGR1, IKBKB, IKZF1, IKZF2, IKZF3, IL6ST, IL7R, INHBA, INPP4A, IRF1, IRS4, ITK, JAK2, JAK3, JARID2, KAT6B, KBTBD4, KCNJ5, KDM2B, KDM4C, KDM5C, KDM6A, KDSR, KEAP1, KEL, KIF5B, KLF6, KLHL6, KLK2, KMT2A, KMT2B, KMT2C, KMT2D, KNL1, KRAS, KSR2, KTN1, LASP1, LATS1, LATS2, LCP1, LEF1, LIFR, LMNA, LMO2, LPP, LRIG3, LRP1B, LRRK2, LYL1, LYN, MAD2L2, MAGED1, MALT1, MAML2, MAP3K1, MAP3K6, MAPKAP1, MCL1, MDC1, MDM2, MEF2C, MERTK, MGA, MIB1, MKI67, MLH1, MLLT11, MLLT3, MLLT6, MNX1, MOB3B, MPEG1, MSH2, MSH3, MSH6, MSN, MST1, MTAP, MTCP1, MYB, MYCL, MYH11, MYH9, MYO18A, MYO5A, MYOD1, NAB2, NADK, NCOA1, NCOA2, NCOA3, NCOA4, NCOR1, NCOR2, NCSTN, NDRG1, NF1, NF2, NFATC2, NFE2L2, NFIB, NFKB2, NFKBIA, NFKBIE, NIN, NKX2-1, NKX3-1, NOD1, NONO, NPM1, NSD2, NSD3, NUMA1, NUP214, NUP93, NUTM1, NUTM2A, NUTM2B, PAFAH1B2, PAK1, PAK3, PARP3, PASK, PAX3, PAX7, PBRM1, PBX1, PC, PCBP1, PCLO, PCM1, PCSK7, PDCD11, PDCD1LG2, PDE4DIP, PDS5B, PER1, PGR, PHF6, PICALM, PIGA, PIK3C2B, PIK3C2G, PIK3C3, PIK3CA, PIK3CD, PIK3CG, PIK3R1, PIM1, PLAG1, PLCG1, PLK2, PMAIP1, PML, POLD1, POLE, POLQ, POT1, POU2AF1, PPARG, PPM1D, PPP1CB, PPP2R2A, PPP4R2, PRCC, PRDM1, PRDM14, PRDM16, PREX2, PRKACA, PRKAR1A, PRKD1, PRKDC, PRRX1, PRSS1, PSIP1, PTEN, PTK6, PTK7, PTPN11, PTPN13, PTPN2, PTPN6, PTPRB, PTPRC, PTPRD, PTPRK, PTPRO, PTPRT, QKI, RAC1, RAD50, RAD52, RAD54L, RAF1, RALGDS, RANBP2, RAP1GDS1, RASA1, RASGEF1A, RB1, RBM10, RELN, REST, RHEB, RHOA, RHOH, RICTOR, RMI2, RNF213, ROBO1, RPL10, RPL22, RPN1, RPS6KB2, RRAGC, RSPO2, RUNX1, RUNX2, RYBP, S1PR2, SALL4, SDC4, SDHD, SEC31A, SERP2, SERPINB3, SERPINB4, SESN1, SESN3, SET, SETD1B, SETD2, SETD3, SETD4, SETD5, SETD7, SETDB1, SETDB2, SFPQ, SFRP4, SGK1, SH2D1A, SH3GL1, SHQ1, SIX1, SLC1A2, SLC34A2, SLC45A3, SLX4, SMAD2, SMAD4, SMARCA1, SMARCA2, SMARCA4, SMARCB1, SMARCE1, SMC1A, SMG1, SNCAIP, SND1, SNX29, SOCS2, SOCS3, SOX10, SOX17, SOX2, SRSF2, SS18, SSX1, SSX2, SSX4, STAG1, STAG2, STAT4, STAT6, STIL, STK11, STRN, SUFU, SUZ12, TAF1, TAF15, TAP2, TCEA1, TCF12, TCF7L2, TCL1A, TCL1B, TEC, TEK, TERT, TET2, TET3, TFG, TFRC, TGFBR1, TGFBR2, TIPARP, TLL2, TMPRSS2, TNFRSF11A, TNFRSF17, TP53, TP63, TPM4, TPR, TRAF2, TRAF3, TRAF7, TRIM24, TRIM27, TRIM33, TRIP11, TRIP13, TRRAP, TSC1, TSC2, TUSC3, TYK2, TYRO3, U2AF2, UBR5, UPF1, USP6, WAS, WDCP, WIF1, WRN, WT1, XPA, XPC, XPO1, YAP1, YES1, YWHAE, YY1AP1, ZBTB16, ZBTB7A, ZFHX3, ZMYM2, ZMYM3, ZNF217, ZNF24, ZNF331, ZNF384, ZNF521, ZNF703, ZNRF3, ZRSR2

Column: 41467_2024_52915_MOESM10_ESM.xlsx-SuppTable7_eMIBC-Somatic_alt-Unnamed_0
Genes (783): ABI1, ABL2, ABRAXAS1, ACKR3, ACSL3, ACSL6, ACTB, ACTG1, ACVR1, ACVR1B, ADGRA2, AFF1, AFF3, AFF4, AGO1, AGO2, AKT1, AKT2, ALB, ALOX12B, AMER1, ANKRD11, APC, APH1A, APLNR, APOBEC3B, ARFRP1, ARHGAP26, ARHGAP35, ARHGEF12, ARID1A, ARID1B, ARID2, ARID3A, ARID3C, ARID4A, ARID4B, ARID5A, ARID5B, ARNT, ASPSCR1, ASXL1, ASXL2, ATF1, ATG5, ATIC, ATM, ATP1A1, ATP2B3, ATP6AP1, ATP6V1B2, ATR, ATRX, ATXN2, ATXN7, AXIN1, AXIN2, BABAM1, BAP1, BAX, BBC3, BCL11A, BCL2L1, BCL2L2, BCL3, BCL7A, BCL9, BCL9L, BCOR, BCORL1, BCR, BIRC3, BMPR1A, BRCA1, BRCA2, BRD3, BRIP1, BRSK1, BTG2, BTLA, BUB1B, CACNA1D, CAD, CAMTA1, CANT1, CARM1, CARS1, CASP8, CBFA2T3, CBFB, CBL, CBLB, CBLC, CCDC6, CCNB1IP1, CCND1, CCND2, CCND3, CCNE1, CCNQ, CCT6B, CD22, CD274, CD276, CD28, CD36, CD70, CD74, CD79A, CD79B, CDC42, CDH1, CDH11, CDK12, CDK4, CDKN1A, CDKN1B, CDKN2A, CDKN2B, CDX2, CEBPA, CENPA, CEP43, CHCHD7, CHD2, CHD4, CHEK1, CHEK2, CHIC2, CHN1, CIC, CILK1, CKS1B, CLIP1, CLP1, CLTC, CLTCL1, CMTR2, CNBP, CNOT3, CNTRL, COL1A1, COL2A1, COP1, CPS1, CREB1, CREB3L1, CREB3L2, CREBBP, CRKL, CRTC1, CRTC3, CSDE1, CSF1, CSF1R, CTCF, CTLA4, CTNNA1, CTNNB1, CUL3, CUL4A, CUX1, CYP17A1, CYP19A1, CYSLTR2, DAXX, DCTN1, DCUN1D1, DDB2, DDIT3, DDR1, DDR2, DDX10, DDX3X, DDX5, DDX6, DEK, DICER1, DIS3, DNAJB1, DNM2, DNMT1, DROSHA, DUSP2, DUSP22, DUSP4, DUSP9, E2F3, EBF1, ECT2L, EED, EGFL7, EGFR, EGR1, EIF1AX, EIF3E, EIF4A2, ELF3, ELF4, ELK4, ELL, ELN, ELOC, ELP2, EML4, EP300, EP400, EPAS1, EPHA5, EPHA7, EPHB1, EPHB4, EPS15, ERBB2, ERBB3, ERBB4, ERC1, ERCC2, ERCC5, ERF, ERRFI1, ESCO2, ETNK1, ETS1, ETV1, ETV6, EXT1, EXT2, EZR, FAF1, FANCA, FANCD2, FANCE, FANCF, FANCG, FANCL, FAS, FAT1, FAT4, FBXO31, FBXW7, FCGR2B, FCRL4, FES, FGF10, FGF12, FGF14, FGF19, FGF23, FGF3, FGF4, FGF6, FGFR1, FGFR2, FGFR3, FH, FHIT, FIP1L1, FLCN, FLYWCH1, FNBP1, FOXA1, FOXF1, FOXL2, FOXO1, FOXO4, FOXP1, FRS2, FSTL3, FUS, GAB1, GAB2, GABRA6, GADD45B, GAS7, GATA1, GATA2, GATA3, GATA4, GATA6, GID4, GLI1, GMPS, GNA12, GNA13, GOLGA5, GOPC, GPC3, GPHN, GPS2, GRIN2A, GRM3, GSK3B, GTF2I, GTSE1, H1-2, H1-3, H1-4, H1-5, H2AC11, H2AC16, H2AC17, H2AC6, H2BC11, H2BC12, H2BC17, H2BC5, H3-3A, H3-3B, H3-4, H3-5, H3C1, H3C10, H3C11, H3C12, H3C13, H3C14, H3C15, H3C2, H3C3, H3C4, H3C6, H3C7, H3C8, H4C9, HERPUD1, HEY1, HIP1, HIRA, HLA-A, HLA-B, HLA-C, HLF, HMGA2, HNF1A, HNRNPA2B1, HOOK3, HOXA11, HOXA13, HOXA3, HOXC11, HOXC13, HOXD11, HOXD13, HRAS, HSD3B1, HSP90AA1, HSP90AB1, ICOSLG, IDH1, IFNGR1, IGF1, IKBKB, IKBKE, IKZF1, IKZF2, IKZF3, IL10, IL2, IL21R, IL6ST, INHBA, INPP4A, INPP4B, INPP5D, IRF2, IRF8, IRS4, ITK, JAK1, JAK2, JARID2, JAZF1, KAT6A, KAT6B, KBTBD4, KCNJ5, KDM2B, KDM4C, KDM5A, KDM5C, KDM6A, KDR, KDSR, KEAP1, KEL, KIF5B, KLF2, KLF4, KLF5, KLF6, KLHL6, KLK2, KMT2A, KMT2B, KMT2C, KMT2D, KNL1, KNSTRN, KRAS, KTN1, LASP1, LATS1, LATS2, LCP1, LEF1, LIFR, LMNA, LMO2, LPP, LRIG3, LRP1B, LRRK2, LTK, LYL1, LZTR1, MAD2L2, MAF, MAGED1, MALT1, MAML2, MAP2K4, MAP3K1, MAP3K6, MAP3K7, MAPK1, MAPK3, MAPKAP1, MCL1, MDC1, MDM2, MECOM, MEF2C, MEN1, MERTK, MGA, MIB1, MITF, MKI67, MKNK1, MLF1, MLH1, MLLT1, MLLT11, MLLT3, MLLT6, MN1, MNX1, MOB3B, MPEG1, MPL, MRE11, MSH2, MSH3, MSI2, MSN, MST1, MTAP, MTCP1, MUC1, MYB, MYC, MYCL, MYCN, MYH11, MYH9, MYO18A, MYO5A, NAB2, NACA, NADK, NBN, NCOA1, NCOA2, NCOA4, NCOR1, NCOR2, NCSTN, NDRG1, NEGR1, NF1, NF2, NFATC2, NFE2L2, NFIB, NFKB2, NFKBIE, NIN, NKX2-1, NKX3-1, NOD1, NONO, NOTCH2, NRAS, NRG1, NSD2, NSD3, NTHL1, NTRK3, NUF2, NUMA1, NUP214, NUP93, NUTM1, NUTM2A, NUTM2B, OLIG2, PAFAH1B2, PAG1, PAK1, PAK3, PARP1, PARP2, PARP3, PASK, PAX3, PAX7, PBRM1, PBX1, PC, PCBP1, PCLO, PCM1, PCSK7, PDCD11, PDCD1LG2, PDE4DIP, PDK1, PDPK1, PDS5B, PER1, PGR, PHF1, PHF6, PHOX2B, PICALM, PIGA, PIK3C2B, PIK3C2G, PIK3C3, PIK3CA, PIK3CG, PIK3R1, PIK3R2, PIM1, PLAG1, PLK2, PMAIP1, PML, PMS2, PNRC1, POLD1, POLE, POLQ, POU2AF1, POU5F1, PPARG, PPFIBP1, PPP1CB, PPP2R1A, PPP2R2A, PPP4R2, PRCC, PRDM1, PRDM14, PRDM16, PREX2, PRF1, PRKAR1A, PRKCI, PRKD1, PRKDC, PRKN, PRRX1, PRSS1, PRSS8, PSIP1, PTEN, PTK6, PTK7, PTP4A1, PTPN11, PTPN13, PTPN2, PTPN6, PTPRB, PTPRC, PTPRK, PTPRO, PTPRS, PTPRT, QKI, RABEP1, RAC1, RAD21, RAD50, RAD51B, RAD51C, RAD51D, RAD52, RAD54L, RAF1, RALGDS, RANBP2, RAP1GDS1, RARA, RASA1, RASGEF1A, RB1, RBM10, RECQL4, RELN, REST, RHEB, RHOA, RHOH, RICTOR, RMI2, RNF213, RNF43, ROBO1, RPL10, RPL22, RPL5, RPN1, RPS6KA4, RPS6KB2, RRAGC, RRAS2, RSPO2, RSPO3, RTEL1, RUNX1, RUNX2, RXRA, S1PR2, SALL4, SAMHD1, SBDS, SCG5, SDC4, SDHA, SDHAF2, SEC31A, SERP2, SERPINB3, SERPINB4, SET, SETD1B, SETD2, SETD3, SETD4, SETD5, SETD6, SETD7, SETDB1, SETDB2, SF3B1, SFPQ, SFRP4, SGK1, SH2D1A, SH3GL1, SIX1, SLC1A2, SLC34A2, SLC45A3, SLFN11, SLX4, SMAD2, SMAD4, SMARCA1, SMARCA2, SMARCA4, SMARCB1, SMARCD1, SMARCE1, SMC1A, SMC3, SMG1, SNCAIP, SND1, SNX29, SOCS2, SOCS3, SOX10, SP140, SPEN, SPOP, SPRED1, SRSF2, SRSF3, SS18L1, SSX1, SSX2, SSX4, STAG1, STAG2, STAT4, STAT6, STIL, STK11, STRN, SUFU, SUZ12, TAF1, TAF15, TAL2, TAP1, TAP2, TBX3, TCEA1, TCF12, TCF3, TCF7L2, TEC, TEK, TERT, TET1, TET2, TFEB, TFG, TFPT, TFRC, TGFBR1, TGFBR2, TIPARP, TLL2, TMPRSS2, TNFAIP3, TNFRSF11A, TNFRSF14, TNFRSF17, TP53, TP53BP1, TP63, TPM3, TPM4, TPR, TRAF2, TRAF7, TRIM24, TRIM27, TRIM33, TRIP11, TRIP13, TRRAP, TSC1, TSC2, TUSC3, TYK2, TYRO3, U2AF1, U2AF2, UBR5, UPF1, USP6, VTCN1, WAS, WDCP, WDR90, WIF1, WRN, WT1, XPA, XPC, XRCC2, YAP1, YWHAE, YY1AP1, ZBTB16, ZBTB7A, ZFHX3, ZMYM2, ZMYM3, ZNF217, ZNF24, ZNF331, ZNF384, ZNF521, ZNF703, ZNRF3, ZRSR2

Column: 41467_2024_52915_MOESM11_ESM.xlsx-SuppTable8_GeneEnrichment-Unnamed_0; 41467_2024_52915_MOESM15_ESM.xlsx-SuppTable12_mMIBC_mUTUC-Unnamed_0; 41467_2024_52915_MOESM16_ESM.xlsx-SuppTable13_Visc_NonVisc-Unnamed_0; 41467_2024_52915_MOESM22_ESM.xlsx-Fig3C-Genes
Genes (73): AFF4, APH1A, ARID1A, ARID2, ARNT, ATM, BCL2L1, BRCA2, CCND1, CCNE1, CDKN1A, CDKN2A, CDKN2B, CREBBP, CYSLTR2, DDR2, E2F3, EP300, EPHA5, ERBB2, ERBB3, ERCC2, FAT1, FAT4, FBXW7, FGFR1, FGFR3, FHIT, FRS2, HOOK3, HRAS, IL6ST, IRS4, KDM4C, KDM6A, KMT2A, KMT2C, KMT2D, KRAS, LRP1B, LRRK2, MCL1, MDM2, MLLT11, MLLT3, MYCL, NFE2L2, NSD3, PCLO, PIK3C2B, PIK3CA, PIK3R1, PLK2, PPARG, PREX2, PTPRB, RAD50, RB1, RBM10, RELN, RHOA, RNF213, SDC4, SLC1A2, STAG2, TEK, TGFBR2, TP53, TPR, TSC1, XPC, ZNF521, ZNF703

Column: 41467_2024_52915_MOESM13_ESM.xlsx-SuppTable10_Clonality-Unnamed_6
Genes (736): ABCA8, ABCA9, ABCB1, ABCB5, ABCC8, ABCD2, ABCD3, ABI3BP, ABTB3, ACCS, ACE, ACE2, ACO2, ACOT7, ACOT9, ACTL9, ACVR1C, ADAMDEC1, ADAMTS10, ADAMTS15, ADAMTS17, ADAMTS18, ADCY9, ADGB, ADGRA1, ADGRF5, ADGRG4, ADGRL3, ADGRV1, ADNP, AFAP1L1, AFDN, AFF2, AGAP2, AGL, AHNAK, AHR, AKAP13, AKAP3, AKAP7, AKAP9, ALPI, ALPK3, AMDHD2, ANAPC4, ANK1, ANKRD13C, ANKRD24, ANKRD30B, ANKRD34B, ANXA6, AOC3, AOPEP, APLF, APOB, APOL6, ARAP3, ARFGAP2, ARHGAP5, ARID2, ARSJ, ASAP1, ASL, ATCAY, ATG2A, ATIC, ATMIN, ATP10B, ATP12A, ATP1A2, ATP2B1, ATP2B3, ATP7A, ATXN1, ATXN3, AUTS2, BACE1, BCAM, BCL7A, BCLAF1, BEST3, BRCA2, BRINP1, BRWD1, BSCL2, BSG, BTAF1, BTBD7, BTF3L4, BTNL9, C11orf87, C16orf86, C1QL2, C21orf140, C7, C8A, C8orf34, CACNA1A, CACNA1C, CACNA1H, CACNA2D2, CADPS2, CAGE1, CALHM5, CALU, CAND1, CCDC117, CCDC138, CCDC148, CCDC33, CCDC39, CCDC66, CCDC85A, CCDC88A, CCN4, CD34, CD36, CD93, CDC6, CDH10, CDH12, CDH20, CDK15, CEP152, CEP170B, CEP70, CETN1, CFAP74, CHCHD3, CHD7, CHD8, CHL1, CHML, CHMP2A, CHRNB3, CHRND, CHSY1, CILP, CLASP2, CLEC16A, CLEC4C, CLRN1, CMTR1, CMYA5, CNGA3, CNTN4, CNTN5, COL11A1, COL14A1, COL19A1, COL24A1, COL27A1, COL28A1, COL6A3, COL7A1, COPRS, CORO1C, CR1, CREBBP, CSDE1, CSF2RB, CSTF3, CUBN, CYP11B2, CYP2W1, CYP3A43, DAAM2, DCAF13, DCAF8L2, DCHS2, DDIT3, DDX43, DENND2B, DENND4A, DHH, DHRS12, DIDO1, DKKL1, DLEC1, DLK1, DMPK, DNAAF10, DNAH11, DNAH17, DNAH5, DNAH6, DNAJC1, DNAJC17, DNAJC9, DNHD1, DOK5, DOP1A, DPEP1, DPP6, DPYS, DRC5, DUS3L, DYNC1I1, DYRK1A, E4F1, EBF1, EBP, EDA, EFCAB7, EHBP1L1, EID3, EIF3B, ELANE, ELP1, EMB, EML2, EML4, EMX1, ENKD1, ENPP1, ENPP2, ENPP3, ENTR1, EP300, EPOP, ESCO1, ESPN, EVI5, EXD3, EYA4, F7, FAM117A, FAM184A, FAM186A, FAM221B, FAM47C, FANCF, FASTK, FASTKD2, FAT2, FBF1, FBN1, FCHO1, FCN3, FES, FEZ2, FGA, FGD2, FIGN, FLNA, FLNC, FMN1, FMO3, FN3K, FNIP2, FOXJ1, FOXP4, FPGT, FPR2, FZD9, GALK2, GALNT15, GAS2L3, GATA6, GBA1, GBA2, GCK, GDPD5, GEN1, GFI1, GGA1, GGH, GHITM, GLCE, GLP1R, GLT8D2, GLUD2, GLYR1, GNAT1, GNL2, GOLGA5, GPR142, GPR158, GPR26, GPR32, GPR62, GPRASP1, GRAMD1A, GRAMD1C, GREB1, GREB1L, GRK5, GRM6, GSTA5, GSTO1, GUCA1B, GYPB, H1-10, HAVCR2, HCN3, HECTD3, HELZ2, HERC1, HERC2, HIPK1, HKDC1, HLA-DPB1, HLX, HMCN1, HMGXB3, HNRNPH3, HOXA6, HOXC4, HSD17B1, HSPA2, HSPA5, HSPA8, HSPD1, HSPG2, HTR3A, HTR3E, IFNA6, IFT70A, IGFBP5, IGSF10, IKBIP, IL17RC, IL17REL, IL4I1, IL5RA, INSYN2B, IRF2BP2, IRX1, ITGA4, ITGB1, ITGB7, ITIH1, ITPR1, JAM2, KANK4, KATNAL1, KBTBD4, KBTBD6, KBTBD8, KCNA4, KCNC1, KCNK18, KCNK5, KDM3A, KDM4D, KDM6A, KDM8, KEAP1, KICS2, KIF11, KIF4B, KIR3DL1, KIR3DL3, KL, KLF17, KLHDC1, KLHL17, KLHL29, KLHL7, KMT2D, KMT5A, KPLCE, KRTAP26-1, LAMB4, LARP1, LDLRAP1, LEKR1, LGR4, LILRA1, LILRA3, LIN54, LIPK, LMTK3, LONP2, LOXL1, LRBA, LRRC36, LRRC4B, LRRC8C, LRRFIP1, LRRK1, LRRN2, LRRTM1, MACF1, MAGEA6, MAGEE1, MAGEF1, MAGI1, MAGI3, MAMDC4, MAP4K3, MAPRE3, MBD3, MBD4, MCEE, MCM3AP, MCUB, MDC1, MEF2D, MEX3A, MFHAS1, MGARP, MIA2, MIF4GD, MKI67, MMP9, MMRN2, MMS19, MPEG1, MRPL27, MRPL35, MTFR1L, MTMR8, MUC16, MUC2, MUC22, MUC3A, MUC6, MUSK, MYB, MYH14, MYH2, MYH7, MYO1C, MYO7A, MYOCD, MYOM1, MYOM3, MYPN, N4BP2, NAALAD2, NAALADL1, NACAD, NAP1L2, NAV3, NCAM1, NCAPD2, NCAPD3, NCOA1, NCOR1, NCOR2, NDUFA10, NDUFAF1, NEURL4, NEXMIF, NEXN, NFKBIE, NGLY1, NHERF4, NIBAN2, NID2, NIN, NINL, NKD1, NKX2-1, NLGN2, NLGN3, NLGN4Y, NME9, NNMT, NOL4, NOM1, NPAS4, NPAT, NPSR1, NRXN1, NRXN2, NSMCE3, NUP153, NWD1, OAT, OBI1, OBSCN, OC90, OCSTAMP, OLFM1, OPN3, OPRPN, OR10A6, OR13C9, OR1E2, OR4D5, OR52J3, OR6C6, OSBPL3, OTOP2, OXLD1, OXR1, P2RX6, P4HA1, P4HA3, PACS1, PALM3, PANK2, PAPPA, PARD3, PARP4, PCARE, PCDH20, PCDH7, PCDHA6, PCDHA9, PCDHGA1, PCDHGB6, PCP2, PDE1C, PDE3A, PDE4A, PDE4DIP, PDXDC1, PDZD4, PEG3, PEX14, PEX3, PEX5L, PHC1, PHF12, PHF2, PI4KA, PIAS4, PIBF1, PIK3CA, PIP4K2B, PITPNM3, PKN3, PLCH1, PLEC, PLXNA4, PLXNB1, PNN, POGZ, POLA2, POLR1B, PPIP5K1, PPP2R3A, PPP5C, PRAMEF12, PRDM10, PRG2, PRKCE, PRMT8, PRRC1, PRRT4, PRSS35, PSD2, PSMD13, PTAR1, PTGR2, PTPN14, PTPN23, PTPN3, PUM3, PXDNL, RAB3GAP1, RAD23A, RANBP2, RANBP6, RAPGEF2, RAPGEF5, RASL11A, RASSF1, RB1CC1, RBM12B, RBP1, RC3H1, REG3A, RFTN1, RFXAP, RGS12, RHOU, RIMS1, RLF, RNF149, RNF167, RNF169, RNF208, RNF213, RNFT1, RPS4Y1, RRP8, RYR1, SAFB2, SANBR, SART3, SATB2, SAV1, SBK2, SC5D, SCN11A, SEMA4B, SENP7, SERF2, SGCB, SHANK1, SHKBP1, SHPRH, SIGLEC1, SIKE1, SIX2, SKAP1, SLC12A5, SLC17A4, SLC18A3, SLC24A1, SLC2A2, SLC30A6, SLC43A1, SLC5A2, SLFN5, SLIT3, SNX11, SORCS1, SORCS3, SOX30, SPACA9, SPAG4, SPATA31H1, SPG11, SPHKAP, SPIRE1, SPPL2C, SPSB3, SPSB4, SPTAN1, SRPK2, SRSF6, SSH2, STAG3, STARD9, STAT1, STK16, STRA6, SUCO, SVEP1, SYCP2L, SYNE1, SYT17, TAB3, TAF1, TAF1L, TARP, TBC1D10B, TBC1D30, TBL1X, TBL1Y, TCEAL6, TCHH, TDRD10, TEK, TENM4, TEX15, TICRR, TIGAR, TINAG, TMEM132D, TMEM181, TMEM215, TMPRSS13, TNIK, TNKS2, TNPO2, TNRC6B, TNS3, TOGARAM1, TRHDE, TRIM10, TRIM68, TRIP11, TRO, TRPC5, TRPM4, TRPV4, TSC1, TSHZ1, TTC16, TTC7B, TTLL9, TTN, TYW1, UBE2I, UBE3A, UBXN2A, UGT1A3, UGT2A3, UNC13D, USH1G, USHBP1, USP13, USP34, UTP20, UXS1, VAC14, VPS45, VWA2, WAC, WDR6, WDR7, WDR75, WDR93, WNT2B, YAE1, YLPM1, ZFHX4, ZFPM1, ZFY, ZIC1, ZKSCAN7, ZMYND12, ZNF263, ZNF273, ZNF302, ZNF337, ZNF347, ZNF398, ZNF48, ZNF513, ZNF519, ZNF573, ZNF589, ZNF592, ZNF594, ZNF600, ZNF609, ZNF615, ZNF654, ZNF708, ZNF710, ZNF721, ZNF770, ZNF786, ZNF808, ZNF814, ZNF879, ZNF91, ZPBP2, ZSCAN22

Column: 41467_2024_52915_MOESM17_ESM.xlsx-SuppTable14__SurvivalAnalysis-Unnamed_0
Genes (49): AFF4, ARID1A, ARID2, ARNT, BCL2L1, CCND1, CCNE1, CDKN1A, CDKN2A, CDKN2B, CREBBP, E2F3, EP300, ERBB2, FAT1, FGFR1, FGFR3, FRS2, IL6ST, IRS4, KDM4C, KDM6A, KMT2C, KMT2D, LRRK2, MCL1, MDM2, MLLT11, MLLT3, MRC1, NSD3, PCLO, PIK3C2B, PIK3CA, PREX2, PTPRB, RB1, RBM10, RELN, RNF213, STAG2, TBCE, TEK, TP53, TPR, TSC1, UBC, ZNF521, ZNF703

Column: 41467_2024_52915_MOESM18_ESM.xlsx-SupTable15_List36genes-Unnamed_0; 41467_2024_52915_MOESM18_ESM.xlsx-SupTable15_List36genes-Unnamed_1
Genes (36): AMBP, ARG1, C3, C4B, C4BPA, C5, C6, C8A, C8B, C8G, C9, CCL15, CCL16, CDKN1A, CFB, CFI, CRP, CXCL2, CXCL6, DEFB1, DMBT1, F12, HAMP, HSD11B1, IL17RB, LBP, MASP1, MASP2, MBL2, MPPED1, MST1R, RORC, SAA1, ST6GAL1, TGFB2, TOLLIP

Column: 41467_2024_52915_MOESM22_ESM.xlsx-Fig2A-Genes; 41467_2024_52915_MOESM22_ESM.xlsx-Fig3A-Genes
Genes (48): ARID1A, ARID2, ARNT, ATM, BCL2L1, BRCA2, CCND1, CCNE1, CDKN1A, CDKN2A, CDKN2B, CREBBP, DDR2, E2F3, EP300, EPHA5, ERBB2, ERBB3, ERCC2, FAT1, FAT4, FBXW7, FGFR1, FGFR3, HRAS, KDM6A, KMT2A, KMT2C, KMT2D, KRAS, LRP1B, MCL1, MDM2, MYCL, NFE2L2, PIK3CA, PIK3R1, PPARG, RAD50, RB1, RBM10, RHOA, SDC4, STAG2, TGFBR2, TP53, TSC1, XPC

Column: 41467_2024_52915_MOESM22_ESM.xlsx-Fig6-Genes
Genes (26): ARID1A, ATM, BRCA1, BRCA2, CDK4, CDK6, CHEK2, ERBB2, ERBB3, FANCA, FGFR1, FGFR2, FGFR3, HRAS, KRAS, MAP3K1, MDM2, NF1, PBRM1, PIK3CA, PTEN, SMARCA4, SMARCB1, STK11, TSC1, TSC2
